Paper: PMC9957148
Source: Rummagene, which extracts columns of genes from supplementary tables. Genes are given as human symbols even where the study used another organism, and not in the table's order.

Column: genes-14-00301.nxml--RefSeq_Gene_and_HGVS
Genes (18): ANKRD53 DCP1B DMRT2 FGD6 GPR35 HSP90AB1 ITSN2 NBAS PGP PTK6 RADX RPRD2 SPHK2 TAF1C THAP9 TMEM145 TMEM150A TRIM41
